Paper: PMC9881051
Source: Rummagene, which extracts columns of genes from supplementary tables. Genes are given as human symbols even where the study used another organism, and not in the table's order.

Column: BLOODA_ADV-2021-005991-mmc4.xlsx-SupplemeentalTable4-Genes
Caption: Supplementary File 4
Genes (32): BTLA CCR10 CCR4 CCR5 CCR7 CD28 CD5 CD7 CTLA4 DPP4 FOXP3 FUT7 GATA3 GZMB HAVCR2 ICOS IKZF2 IL2RB IL7R KLRG1 LAG3 MME PDCD1 PRF1 RORC SELE SELL SELP SELPLG TBX21 THY1 TOX
